Paper: PMC5190082
Source: Rummagene, which extracts columns of genes from supplementary tables. Genes are given as human symbols even where the study used another organism, and not in the table's order.

Column: oncotarget-07-44096-s002.xlsx-468_below_threshold-Unnamed_1
Caption: change > 0.379 were classified as upregulated and < −0.515 were classified as downregulated (**Supplementary File 1**)
Genes (360): A2M, ABCC4, ABHD12, ABRAXAS2, ACBD5, ACSS2, ADSS2, AGPAT1, AK3, ALDH3B1, ALDOC, ALG9, AMFR, ANKRD27, ANTXR2, AP2S1, AP3S1, APOBEC3B, APOH, ARFGAP3, ARFRP1, ARHGAP18, ARHGAP29, ARHGEF16, ARMC6, ARMCX3, ASAP1, ATF7IP, ATM, ATP11C, ATP1B1, ATP6V0A2, ATP9A, BASP1, BCAR1, BLVRA, BOLA3, BRD8, BRMS1, BRMS1L, C17orf75, CALB2, CAVIN2, CBR4, CCN1, CCN2, CCNL1, CCNT1, CD274, CD74, CD81, CDIPT, CDK12, CDK5RAP2, CDKN2A, CDKN2AIP, CENPF, CHMP1A, CHMP7, CHTF18, CLASP2, CLGN, CNTNAP1, COG5, COPS7A, CPSF2, CRIM1, CST4, CTH, CTNNA1, CTNNA2, CUL4A, CYB5B, CYP20A1, CYP4F11, DCAF13, DDB2, DDX54, DDX60, DEK, DERL2, DPP9, DSN1, DYNLT3, DYRK1A, EAPP, EDIL3, EHD2, EHHADH, ELP3, ENO2, ENPP1, EPHA2, EPHB2, EXOSC2, EXOSC6, F3, FABP5, FADS1, FADS2, FAM107B, FHL3, FKBP10, FKBP15, FMNL1, FN1, FNBP4, FNDC3B, FOXK1, FTL, FTSJ1, FUCA2, FYTTD1, GAA, GADD45GIP1, GALNT10, GALNT3, GAR1, GBF1, GDPD3, GGCX, GLYATL2, GLYR1, GNL3L, GSTM1, GSTP1, GTF3C3, H2AC21, HDDC2, HEATR3, HEG1, HELZ2, HERC2, HGH1, HIRIP3, HLA-A, HLA-B, HLA-DRA, HLA-DRB1, HMG20A, HMOX2, HSD17B11, HSPBP1, IFI16, IGFBP4, IGFBP7, IKBIP, ILKAP, IMMT, INCENP, IPO7, IQGAP3, ISOC1, ISYNA1, ITGA5, ITPRID2, JPT1, JUNB, KCMF1, KCTD12, KDM2A, KEAP1, KLF4, KTI12, LAMB2, LAMB3, LAMC1, LAMC2, LARP7, LCP1, LDHB, LENG8, LGALS8, LITAF, LMAN2L, LOXL2, LRRC8A, LRWD1, LTF, LYN, MAN1B1, MAP1B, MAPKAPK2, ME1, MED14, MELTF, MFN2, MGAT1, MICAL2, MIMS2, MISP, MKRN2, MLF2, MLLT1, MLPH, MMP1, MPHOSPH6, MRPL17, MRPL21, MRPS23, MTDH, MUC1, NACC1, NBN, NCAPG2, NCBP2, NCK1, NCKAP5, NDUFA8, NDUFAF1, NHP2, NIBAN1, NIF3L1, NLE1, NLN, NNMT, NOL11, NQO1, NR2F2, NRP1, NUP85, NUSAP1, OAS1, OGFR, ORC4, OTUD6B, OXSR1, PALLD, PAXBP1, PBXIP1, PDF, PDLIM1, PDLIM4, PDPR, PDSS2, PHC2, PHF2, PIGO, PIGU, PIN4, PKHD1, PLAT, PLCB3, PLGRKT, PLSCR1, PODXL, POFUT1, POLE4, POLR1C, PPP6R3, PRKAA1, PRNP, PROM2, PTDSS1, PTMS, PUS1, PVR, RAB32, RAB34, RAB4A, RAB5A, RAB5C, RAB8B, RAC2, RAD18, RANBP10, RASA1, RBMS2, RCOR1, RFT1, RFX1, RHOA, RIF1, RIGI, RPP30, RPRD1B, RPS29, RRAS, RTN4IP1, SCRIB, SERPINB9, SERPINE1, SFSWAP, SHFL, SLC16A1, SLC25A32, SLC30A7, SLC37A4, SLC39A11, SLC4A2, SLFN5, SLX9, SMAD2, SMC6, SMG9, SNX27, SNX5, SORBS2, SP1, SPANXB1, SPATS2L, SPG7, SPINT2, SPRY4, SRSF10, SRSF9, STAMBP, STAT5B, STING1, STRN4, TAMM41, TBC1D15, TEX10, TGFBR2, TGM2, THBD, THBS1, THOC6, TIMP3, TMEM101, TMEM106B, TMEM245, TMEM41A, TMF1, TNFAIP2, TP53RK, TPX2, TRAM1, TRAM2, TRUB2, TSPAN15, TUBB6, TUSC3, TXN2, TXNIP, UACA, UBE4B, UBLCP1, UBXN7, UGDH, UNC13D, UQCR10, UQCRH, USF1, UTP25, UTP4, VAMP2, VAV3, VPS11, VPS16, WDR46, WFS1, XAB2, YARS2, YEATS2, YIPF4, ZNF217, ZNF460, ZNF512B, ZNF579

Column: oncotarget-07-44096-s002.xlsx-231_below_threshold-Unnamed_1
Caption: change > 0.379 were classified as upregulated and < −0.515 were classified as downregulated (**Supplementary File 1**)
Genes (407): A1CF, ABCB7, ABRAXAS2, ACBD5, ACSS2, ADSS2, AGPAT3, AK3, AKR1B10, ALDH1A3, ALDH3B1, ALDH6A1, ALDOC, ALG3, ALG9, ALPP, AMFR, ANK3, ANKRD27, ANPEP, AP1M2, AP2S1, APOH, APOO, ARFRP1, ARHGAP29, ARHGEF16, ARID4B, ARMCX3, ASS1, ATG5, ATP11B, ATP6AP2, ATP6V0A2, BID, BIRC6, BOLA3, BRD8, BRMS1, C17orf75, C5orf15, CAMSAP3, CAPS, CBLL1, CBS, CCDC71L, CCNL1, CCNT1, CD109, CD81, CDCA2, CDH1, CDH3, CDIPT, CDK12, CDK5RAP2, CDKAL1, CDKN2A, CEBPB, CENPF, CENPV, CFDP1, CGN, CHCHD6, CHMP1A, CHMP7, CHTF18, CKMT1A, CLDN3, CNNM4, CNPY2, COPS7A, COQ9, COX5A, CPSF2, CRABP2, CSNK2B, CTPS2, CTSC, CUL4A, CUX1, CYB5B, CYP20A1, CYP4F11, DAGLB, DAXX, DBI, DCAF13, DDB2, DDX19A, DDX54, DDX60, DEK, DERL2, DHRS13, DNASE2, DPP4, DSN1, DYNLT3, DYRK1A, EAPP, ECSIT, EFHD1, EHHADH, EIF4G3, ELAPOR1, ELMO3, ELP3, EPB41L1, EPCAM, EPHB2, ESRP1, EXOSC2, FADS1, FBLN1, FDFT1, FDX1, FECH, FKBP10, FKBP15, FLAD1, FMNL1, FN1, FN3KRP, FNDC3B, FTSJ1, FUCA2, GAA, GAK, GALK2, GALNT3, GATM, GCAT, GDPD3, GET4, GGCX, GLT8D1, GLYATL2, GNL3L, GOPC, GORASP1, GPD1L, GPNMB, GPT2, GTF3C3, GTF3C4, H2AC21, HACD2, HBS1L, HDAC6, HDDC2, HEATR3, HELZ2, HERC2, HGH1, HMG20A, HMGN3, HSPBP1, IBA57, IFI30, ILKAP, INCENP, ISYNA1, JMJD6, JUNB, KANK2, KCTD12, KLK5, KLK6, KNOP1, KTI12, L2HGDH, LAD1, LARP7, LCN2, LCP1, LENG8, LEO1, LIG1, LITAF, LLGL2, LRRC8A, LRWD1, LYN, LYNX1, MAK16, MAP7, MAPK13, MB, MCUR1, MED14, MFN2, MGAT1, MGP, MGST1, MICA, MID1, MIMS2, MISP, MKRN2, MLF2, MOV10, MPHOSPH6, MPP7, MRPL10, MRPL17, MRPL19, MRPL21, MRPS11, MRPS23, MRS2, MTAP, MTDH, MTOR, MUC1, NBN, NCAPG2, NCBP2, NCCRP1, NCK1, NDUFA8, NDUFAF1, NDUFB3, NDUFS8, NEDD8-MDP1, NFIX, NHSL3, NIF3L1, NIT1, NLE1, NLN, NOL11, NOP9, NQO1, NQO2, NUP210, NUSAP1, NVL, OAS1, ORC4, OSBPL9, OSGEP, OTUD6B, OTULIN, PABIR1, PADI2, PAK4, PATJ, PAXBP1, PBXIP1, PCCA, PCCB, PDE5A, PDF, PDLIM1, PDSS2, PEX13, PFKFB2, PHF2, PIGO, PIGU, PIR, PITHD1, PLCB3, PLGRKT, PLSCR1, PNKP, POLA1, POLE4, POLR1C, PPOX, PPP1R3D, PPP2R5A, PPP2R5C, PPP2R5E, PREB, PROM2, PSMG1, PTDSS1, PTGIS, PTGR1, PUS1, PUS7, PYCARD, QPRT, QRSL1, RAB4A, RAB5A, RAB5C, RALA, RALB, RALBP1, RANBP10, RARRES1, RCOR1, REPS1, RFT1, RFX1, RHOA, RHPN2, RIF1, RIOK1, RNF113A, RNF185, RPP30, RPS29, RREB1, RSL24D1, RTN4IP1, RYBP, S100A14, SAC3D1, SACK1H, SCAMP4, SCD, SCO1, SCRIB, SDSL, SELENBP1, SFSWAP, SH3PXD2A, SHCBP1, SHFL, SHTN1, SLC12A2, SLC16A1, SLC25A32, SLC25A40, SLC29A2, SLC30A7, SLC37A4, SLC39A11, SLC4A2, SLC6A14, SLPI, SLX9, SNRPB2, SNX27, SNX4, SNX5, SP1, SPINT1, SPINT2, SRSF10, SSH3, ST14, STEAP4, STING1, STRN4, STS, SULT1A3, SURF2, SUSD2, TAF6, TAMM41, TARS2, TBC1D15, TEX10, TF, TFAP2A, TKFC, TMEM101, TMEM192, TMEM245, TMEM259, TMEM41A, TMF1, TMT1A, TNFAIP2, TOMM22, TP53RK, TPD52L1, TPX2, TRABD, TRAM1, TRIM29, TRIP13, TRPS1, TRUB2, TSPAN15, TSTD1, TUSC3, TXN2, UBAC2, UBE2L6, UBE4B, UQCRH, URI1, UTP25, UTP4, VAV3, VPS11, VPS16, VTI1B, VWA8, WDR46, WFS1, WHR1, WLS, XAB2, XRCC1, YARS2, ZBTB7B, ZNF217, ZNF460, ZNF579, ZRANB2

Column: oncotarget-07-44096-s002.xlsx-1937_below_threshold-Unnamed_1
Caption: change > 0.379 were classified as upregulated and < −0.515 were classified as downregulated (**Supplementary File 1**)
Genes (542): A2M, AACS, AAMDC, AAMP, ABCB7, ABRAXAS2, ACAT2, ACBD5, ACP1, ACSS2, ACTR10, ACYP2, ADI1, ADIRF, ADK, ADO, ADPRS, ADSL, ADSS2, AGPAT1, AGPAT3, AHR, AK3, AKAP13, AKR1A1, ALAD, ALDH2, ALDOC, AMFR, ANKRD17, ANKRD27, ANTXR2, ANXA11, ANXA5, AP3S1, APOB, APOH, APPL1, ARAF, ARF5, ARF6, ARFGAP3, ARFRP1, ARHGAP18, ARHGAP29, ARHGDIA, ARHGEF16, ARL3, ARMC6, ASAP1, ASPSCR1, ATAD1, ATF7IP, ATG5, ATM, ATOX1, ATP11B, ATP6V1B2, ATXN10, BAG1, BCAR1, BDH2, BID, BIRC6, BLMH, BLVRA, BNIP3L, BRD8, BRMS1, BRMS1L, BROX, C17orf75, CAMSAP3, CAPZA2, CARHSP1, CBFB, CBL, CBLL1, CBR3, CCDC124, CCDC22, CCDC93, CCN1, CCN2, CCNL1, CCZ1, CD274, CD74, CD81, CDC123, CDKAL1, CEP170B, CERS2, CFDP1, CGN, CHMP1A, CHMP2B, CHMP3, CHMP7, CIAPIN1, CLASP2, CLGN, CMPK1, CNDP2, CNTNAP1, COL27A1, COMMD4, COPS7A, COPS8, CRIM1, CSK, CST4, CTH, CTSS, CUL4A, CYP20A1, CZIB, DAGLB, DBI, DCAF13, DCAF7, DCK, DCPH1, DCTN4, DCTN5, DDB2, DDTL, DDX19A, DDX54, DEK, DENR, DERL2, DHFR, DNAJC9, DPP4, DPP9, DPYD, DPYSL2, DUSP12, DVL2, DYNLT3, DYRK1A, EAPP, EDF1, EDIL3, EFHD1, EIF2B1, EIF2B2, EIF2B3, EIF2B4, EIF2B5, EIF3H, EIF3K, EIF4A1, EIF4G3, EIPR1, ELAPOR1, ELMO2, ELP1, ELP3, ELP6, EML2, ENO2, ENOSF1, ENPP1, EPHB2, EPS15L1, ESD, EXOC3, FADS1, FAM107B, FAM120B, FBLN1, FDPS, FECH, FEZ2, FHL3, FKBP1A, FLAD1, FMNL1, FN1, FN3KRP, FNTA, FTSJ1, FUCA2, GAA, GABPA, GADD45GIP1, GAK, GALK2, GAMT, GAPVD1, GBF1, GET4, GGCX, GLCE, GLT8D1, GLTP, GLUD1, GLYATL2, GMFB, GNL1, GOLPH3L, GOPC, GORASP1, GPD1L, GPNMB, GSK3A, GSTM1, GSTP1, GSTZ1, GTF2F2, GTF3C3, HBS1L, HDAC6, HDDC2, HEG1, HELZ2, HERC2, HERC4, HGH1, HLA-A, HLA-DRA, HLA-DRB1, HMGB3, HNMT, HPF1, HSD17B11, IBA57, IDH3G, IFI30, IGBP1, IGFBP4, IGFBP7, ILKAP, IMMT, IMPA1, INCENP, IPO7, IPO9, IRGQ, ISOC1, ISYNA1, ITM2C, ITPA, JMJD6, JPT1, KANK2, KCMF1, KDM2A, KIF2A, KIF2C, KLC4, KTI12, KYNU, LAPTM4A, LEO1, LIMS1, LOXL2, LRRC40, LRWD1, LSM14A, LTN1, LZIC, MAD2L1, MAGED2, MAP1B, MAP1S, MAP7, MAP7D3, MAPK13, MAPK14, MAPKAPK2, MAX, MCAM, MCTS1, MCUR1, ME1, METAP2, METTL13, MGAT1, MICA, MICAL2, MID1, MIMS2, MKRN2, MLF2, MLPH, MMP1, MOB1B, MPHOSPH6, MRPL10, MRPL17, MRPL19, MRPL21, MRPS11, MRPS23, MT1G, MTOR, MUC1, NAA35, NAGK, NARS1, NCAPG, NCAPG2, NCK1, NCSTN, NDRG1, NDRG3, NDUFA13, NDUFA6, NDUFA7, NDUFB1, NDUFB3, NDUFB8, NEDD4L, NEDD8-MDP1, NEK6, NEU1, NFKB2, NIBAN1, NIF3L1, NIT1, NLN, NMD3, NNMT, NPM3, NQO2, NRP1, NUDT1, NUDT5, OARD1, ORC4, OS9, OSBPL9, OSGEP, OTUB1, OXSR1, PACS1, PAPSS2, PARVA, PATL1, PAXBP1, PBXIP1, PCNP, PDE5A, PDLIM4, PDPK1, PDRG1, PDSS2, PEF1, PEX13, PFDN2, PFDN6, PFKFB2, PGP, PHC2, PIGU, PIN4, PITHD1, PITPNB, PKHD1, PLAT, PLAU, PLCB3, PLCG1, PMVK, PNPLA6, PNPO, POGZ, POLE4, POLR2H, PPAT, PPCS, PPM1B, PPP1R3D, PPP2R1B, PPP2R5A, PPP2R5C, PPP5C, PPP6R3, PREB, PRKAA1, PRKAG1, PROSER2, PRPS1, PSMD10, PSMG1, PTGR1, PTPN11, PTRHD1, PUS1, PUS7, PXN, QPRT, QTRT1, RAB5A, RAB8B, RAC2, RALBP1, RALGAPB, RANBP10, RAP1GDS1, RAPH1, RASA1, RBBP6, RBMS2, RELA, RELCH, REPS1, RFT1, RFX1, RHEB, RHOA, RHOT1, RIF1, RIGI, RIOK1, RIOK3, RNASEH2A, RNASEH2B, RNF2, RNF7, RNGTT, ROCK2, RPP30, RPS27L, RPS29, RPS6KA5, RPS6KB2, RRM2, S100A10, S100A11, SAC3D1, SBDS, SCAMP4, SDSL, SEC24D, SELENBP1, SERPINB1, SERPINB9, SERPINE1, SH3PXD2A, SHFL, SHTN1, SLC25A32, SLC29A2, SLC30A7, SLC37A4, SLC4A2, SLK, SLX9, SMAD2, SMG9, SNAP29, SNX27, SNX5, SORBS2, SPANXB1, SPDL1, SPRY4, SRPK1, SSH3, STAMBP, STAT5B, STK10, STK38, STRN4, STX18, SWAP70, TAMM41, TARS2, TBC1D15, TDP2, TEX10, TGFBR2, THBD, THBS1, THOC5, THOP1, TK1, TKFC, TMEM101, TMEM181, TMEM263, TMEM65, TP53, TP53RK, TPD52L1, TRA2A, TRABD, TRADD, TRAM2, TRIM26, TSG101, TSPAN13, TSPAN15, TSPYL1, TTC4, TUBB, TUBB6, TUBGCP2, TUSC3, TWF2, TXLNA, TXNIP, TYMS, UBAP2, UBASH3B, UBE2D4, UBE2E1, UBE2E3, UBE2K, UBE2L6, UBE2V2, UBE4B, UBLCP1, UCHL3, UGDH, UNC13D, URI1, USP24, UTP25, UTP4, VAV3, VPS11, VPS16, VPS26B, VPS33B, VPS36, VPS37B, WBP2, WDR6, WFS1, WHR1, XAB2, XPOT, YARS2, YIPF4, YTHDF2, ZFP36L1, ZYX

Column: oncotarget-07-44096-s002.xlsx-Sheet10-Downregulated_Genes
Caption: change > 0.379 were classified as upregulated and < −0.515 were classified as downregulated (**Supplementary File 1**)
Genes (237): AGRN, AHCYL2, AIP, ANAPC5, ANKHD1, ANXA6, APOB, ARL8A, ATP5F1E, ATXN10, BAG1, BAG2, BDH2, CACYBP, CALD1, CAMSAP3, CAPZA2, CAST, CBX1, CCDC12, CD55, CDC123, CDC42, CDV3, CEP170B, CEP72, CHMP2A, CHMP4B, CMPK1, CMTR1, CNBP, CNPY2, COL27A1, COX6B1, COX7A2L, CSK, CTSZ, CTTNBP2NL, CUX1, CYBA, DCPS, DCTN5, DENR, DNAJC10, DNAJC19, DRG1, DSTN, DYNC1LI2, DYNLL2, EHD4, EIF2A, ELMO3, ELOB, ENAH, EPN1, EPS15L1, ERBIN, ERC1, ESRP1, ETF1, EXOC5, FAM114A2, FAM3C, FRG1, FSTL1, GALNT4, GLO1, GMEB1, GNB1, GNE, GNG5, GPATCH8, GSTM3, GSTZ1, GTF2F1, GTF3C4, HAT1, HDAC6, HDGF, HLA-A, HMGN1, HMGN2, HOMER3, HPCAL1, HPF1, HS2ST1, HSD17B7, IGBP1, IPO11, IRGQ, ITGA2, ITGB1, KIDINS220, KIF2A, KIF4A, KLC4, KLK5, KPNA3, LDLR, LSM4, LSM7, LTN1, LYPLA1, MAD1L1, MAN2C1, MAP4, MAPK13, MAPRE1, MAT2B, MBD1, MCAM, METTL14, MGP, MOB1B, MRS2, MT1G, MTDH, MYDGF, MYH11, NDUFB5, NEDD8-MDP1, NFYB, NKAP, NOSIP, NPM3, NTMT1, NUDCD1, OARD1, OSBPL2, OSBPL8, OTULIN, OXR1, PAICS, PALM2AKAP2, PDIA3, PDRG1, PEBP1, PFKFB2, PFKFB3, PIN1, PLAU, PLP2, PLPBP, PLS1, PLXNA1, PML, PNP, POLD1, POLD3, POLDIP2, POLR1B, PPIA, PPP1R8, PRKAG1, PRORP, PROSER2, PRPS1, PSMB4, PTGR1, PYCR1, RAB10, RAB27A, RAB5IF, RALA, RANBP3, RAP1GDS1, RAPH1, RARRES1, RBBP6, RNF113A, RPS8, RRM2, RYBP, S100A10, S100A6, SAR1A, SCCPDH, SDC4, SDHC, SELENBP1, SEPTIN5, SEPTIN8, SF3B5, SHCBP1, SLC25A11, SNRPB2, SNRPC, SNRPF, SNX2, SPRYD7, STAM, STEAP3, STK39, STRN3, STT3A, STX4, SUMO2, SUN1, SURF2, TAOK1, TFIP11, THYN1, TK1, TKFC, TMA7, TMEM165, TMEM181, TMEM192, TMEM230, TMEM263, TMOD3, TPM4, TRA2A, TRAPPC9, TRIM25, TRIR, TSLIG3B, TSR1, UBL5, URI1, VASP, VEZF1, VPS13C, VPS33B, VPS35, VPS36, VPS37B, VPS45, WASF2, XRCC1, YY1, ZBTB7B, ZC3HC1, ZDHHC5, ZNF185, ZNF326, ZNF706

Column: oncotarget-07-44096-s002.xlsx-Sheet10-Unnamed_1
Caption: change > 0.379 were classified as upregulated and < −0.515 were classified as downregulated (**Supplementary File 1**)
Genes (69): A2M, ABCD1, AGPAT1, ANLN, APOB, BCAR1, BOP1, CHCHD1, CNBP, DHX37, DVL2, EDIL3, EIF4B, EIPR1, ELAC2, ENAH, EXOC8, FIP1L1, FTL, HLA-DRB1, HNRNPDL, IGBP1, INPP5K, KDM3B, KEAP1, KIFC1, LAPTM4A, LIMS1, MAP7D3, MCM3, MCM7, MMP14, MT1G, NCSTN, OS9, PBK, PDHX, PIN1, PLIN2, PNPT1, PTGES3, PTPN2, RACGAP1, RAD18, RBM3, RBX1, RCC1, RCL1, RHEB, RPS15, RPTOR, RRM1, RRM2, SCAF8, SEPTIN8, SERPINE1, SLTM, SPDL1, TCEA1, THBS1, THOC7, TK1, TSPAN13, TSPYL1, TSR1, UBE2D3, UBL5, UHRF1, UNC13D

Column: oncotarget-07-44096-s002.xlsx-Sheet10-Unnamed_2
Caption: change > 0.379 were classified as upregulated and < −0.515 were classified as downregulated (**Supplementary File 1**)
Genes (492): AARS1, AARSD1, ABCE1, ABCF1, ABCF2, ABCF3, ACAA2, ACACA, ACAT1, ACOT13, ACOT2, ADRM1, AGPAT5, AHCY, AHCYL2, AHSA1, AIMP2, AIP, AK4, AKR1B1, AKR1B10, AKR1C3, ALDH1A3, ALDOA, ALG9, ANAPC5, ANAPC7, ANKHD1, ANXA1, ANXA3, ANXA7, AP1M2, AP2S1, APEX1, APRT, ARHGDIB, ARHGEF1, ARPIN, ASNSD1, ASS1, ATG3, ATP5ME, ATP6AP2, ATP6V0A2, ATP6V1A, ATP6V1B1, ATP6V1C1, ATP6V1E1, ATP6V1H, AZGP1, BKGD, BLVRB, BOLA2, BPNT1, BSDC1, BTF3L4, BZW2, C11orf68, CAB39, CACYBP, CAD, CAMK2D, CAMSAP2, CAP1, CAPN1, CAPS, CBS, CC2D1A, CCDC12, CCDC86, CCT4, CD2BP2, CD63, CDC23, CDC37, CDIPT, CDK1, CDV3, CENPF, CHMP2A, CHMP4B, CHORDC1, CLIP1, CLPB, CLUH, CMC2, CNBP, CNN2, CNPY2, COASY, COG5, COTL1, COX7A2L, CPNE1, CPNE3, CPVL, CRABP2, CRIP2, CRK, CSDE1, CSE1L, CSRP1, CSTB, CTPS1, CTPS2, CYC1, CYRIB, DCTN3, DCUN1D1, DDX19B, DERA, DIAPH1, DNAJA2, DNAJC2, DNAJC7, DNM1L, DNM2, DNPH1, DPP3, DRG1, DSTN, DYNC1H1, DYNC1I2, DYNC1LI2, DYNLL2, ECI2, EEF1A1, EEF1B2, EEF1D, EEF1E1, EEF1G, EEF2, EHD1, EHD4, EIF1, EIF1AX, EIF2A, EIF2S2, EIF3D, EIF3J, EIF4A2, EIF4G1, EIF4H, EIF5, EIF5B, ELAC2, ELMO3, ENAH, ENSA, ENY2, EPHA2, EPN1, ETF1, ETFB, EXOC7, EZR, FAM50A, FARS2, FARSB, FASN, FDFT1, FERMT2, FIP1L1, FKBP15, FKBP3, FNBP1L, FNBP4, FSTL1, G3BP1, G6PD, GAPDH, GCAT, GCLC, GDI1, GDI2, GDPD3, GEMIN5, GFPT1, GFUS, GGCT, GLOD4, GLRX3, GMDS, GMPPB, GMPR2, GNE, GNPDA1, GOT1, GPI, GPT2, GPX4, GRHPR, GSPT1, GSTM3, GTF2A2, GTF2H1, GYS1, HIP1R, HMGB1, HMGCS1, HNRNPC, HPRT1, HSD17B10, HSP90AA1, HSP90AB1, HSPA14, HSPA4L, HSPB1, HSPBP1, IAH1, IDH1, IDH3A, IGF2BP2, ILK, INPP4B, IPO11, IPO4, ITPRID2, KIDINS220, KLK5, L1CAM, LANCL2, LCN2, LCP1, LDLR, LGALS3, LITAF, LRRC47, LSM6, LTF, LUC7L3, LXN, LYPLA1, MACROD1, MAD1L1, MAN2C1, MAP2K1, MAP2K2, MAPK1, MAPK3, MAPRE1, MAT2B, MB, MBD1, MDH1, MDH2, MEAK7, MEMO1, MGP, MME, MRPL23, MRPL27, MRPL49, MRPL53, MRPS25, MRPS28, MRPS6, MT-ND3, MTAP, MTHFD1, MVD, MYH11, NAA10, NAA15, NAA50, NANS, NAP1L4, NCCRP1, NCK2, NDC80, NDUFB10, NFKBIB, NFYB, NHLRC2, NIPSNAP1, NIPSNAP2, NIT2, NME2, NMI, NOAZFP, NOSIP, NQO1, NT5C2, NT5DC1, NTMT1, NUCKS1, NUDC, NUDCD2, NUP58, NUSAP1, NUTF2, OGA, OLA1, OSBPL2, OTUD6B, OTULIN, OXR1, PA2G4, PADI2, PAFAH1B3, PAICS, PAIP1, PAK2, PARK7, PBK, PCBD1, PCBD2, PCYT2, PDCD5, PDLIM1, PEBP1, PEPD, PFDN5, PFKL, PGAM5, PGK1, PGM1, PGM3, PHGDH, PIN1, PIP4P1, PIR, PKM, PKP4, PLP2, PLS3, PM20D2, PNP, POFUT1, POLDIP2, POLR1C, PPA1, PPIA, PPID, PPME1, PPP1R13L, PPP1R7, PRDX1, PRDX2, PRDX6, PREP, PRKCD, PRPS2, PRPSAP2, PSAT1, PSMA1, PSMA4, PSMB3, PSMB4, PSMD5, PSME1, PSME3IP1, PSMF1, PTPA, PYCARD, PYCR1, PYCR3, PYM1, QSER1, RAB12, RAB3GAP1, RAB5IF, RANBP1, RARRES1, RARS1, RCC2, RFC5, RIDA, RNPEP, ROCK1, RPL36A, RPS10, RPS14, RPS15A, RPS25, RPS6, RPS6KA1, RPS8, RPSA, RRM1, RSU1, RTN4IP1, RYBP, SAR1A, SCAMP3, SCO2, SCYL1, SEPTIN10, SEPTIN8, SERPINH1, SF3B6, SFN, SFSWAP, SH3GLB1, SH3GLB2, SHMT1, SLIRP, SLPI, SMAP1, SNRPB, SNX1, SNX12, SNX3, SNX4, SOD1, SORD, SPINT2, SPR, SPRYD7, SRI, SRPK2, SRSF10, ST13, STIP1, STK24, STK39, SUB1, SULT1A3, SUMO2, SZRD1, TAGLN2, TALDO1, TARS1, TATDN1, TBCA, TBCB, TES, TF, TFG, THYN1, TIPRL, TMA7, TMEM230, TMEM245, TNS3, TOMM22, TOMM34, TPD52, TPM3, TPT1, TPX2, TRIM25, TRIM56, TRIP10, TRIP13, TSLIG3B, TSTD1, TTC1, TTC9C, TTLL12, TUBB2A, TUBB3, TWF1, TXN, TXN2, UBAC2, UBE2D3, UBE2I, UBE2L3, UBE2M, UBE2O, UBL4A, UBL5, UBQLN2, UFC1, UGP2, UMPS, UPF3B, UPP1, USP10, USP14, USP9X, VARS1, VBP1, VCL, VEZF1, VKORC1L1, VPS13C, VPS35, VPS4B, WARS1, XPO7, XRCC1, YBX3, YKT6, YWHAH, YWHAQ, YWHAZ, ZNF217, ZNF706, ZNRD2, ZPR1

Column: oncotarget-07-44096-s002.xlsx-Sheet10-Upregulated_genes
Caption: change > 0.379 were classified as upregulated and < −0.515 were classified as downregulated (**Supplementary File 1**)
Genes (260): A1CF, ABCD1, ACADSB, ADPRS, ALDH1A3, ALG6, APEH, APOOL, ARHGEF18, ARID4B, ARL8B, ARMC10, ATAD2, ATP11B, ATP2C1, ATP5F1C, AUP1, BID, BNIP3L, BOP1, BPHL, BRI3BP, BSG, BUD13, C3, C5orf15, C6orf132, CCT6A, CD151, CDC5L, CDK5, CDKAL1, CDS2, CHCHD6, CHD1, CHD2, CHD8, CIAPIN1, CLPTM1L, CMSS1, CNPY3, COL4A2, COPG2, COPS8, CORO1B, CPD, CPSF1, CSNK2B, CTCF, CTDSPL2, CTSS, DAGLB, DCAF7, DCXR, DDTL, DDX41, DHX37, DLAT, DPAGT1, DPYD, DUT, DVL2, ECI1, EGFR, EI24, EIF2B4, EIF2B5, EIF4G3, EIPR1, EMC2, ERGIC1, ERLEC1, EXOC8, EXOSC4, FAM120A, FCF1, FDX1, FKBP1A, FMR1, GANAB, GCA, GCAT, GGT1, GNA13, GOLGA2, GOPC, GORASP1, GPD1L, GPNMB, GPRC5A, GSTK1, H1-10, H6PD, HDAC2, HK1, HNRNPA1, HNRNPC, HNRNPF, HNRNPH3, HSPE1, IBA57, IDH3G, IFI30, INPP5K, IPO4, IRF2BP2, ITGAV, KANK2, KDELR2, KDM3B, L2HGDH, LAGE3, LAMA5, LAMTOR1, LCLAT1, LEO1, LIMS1, LSG1, LUZP1, MAN2A1, MANBAL, MAP7D3, MATR3, MCAT, MCM7, MCUR1, MICA, MRM3, MRPL10, MRPL11, MRPL24, MTHFD2, NADK2, NARS2, NAT10, NCAPG, NCBP3, NCOA5, NCOR2, NDUFA13, NDUFA6, NDUFS7, NEU1, NFKB2, NOP9, NT5E, OCIAD1, OCRL, OS9, OSGEP, OSTF1, PACSIN3, PAFAH1B1, PAPSS1, PATJ, PCM1, PDHA1, PDHX, PEX13, PI3, PIGS, PIGT, PLAA, PNO1, PNPO, PNPT1, PPFIBP1, PPIE, PPIL3, PPM1B, PPP2R1B, PPP5C, PRDX3, PSMA5, PSMB1, PSMD11, PSMD5, PSPH, PTBP1, PTK2, PTPN2, PYGO2, QTRT1, RBM3, RCL1, RDH11, RELA, REXO4, RFC3, RHEB, RIDA, RIOK1, RMDN1, RMDN3, RMP64, RNF2, RNGTT, RPF2, RPL15, RPL37A, RTN4, SAMM50, SCAMP4, SDF2, SDHD, SEC11A, SET, SF3B3, SFXN1, SGPL1, SGPP1, SH3PXD2A, SLC25A29, SLC75A1, SLTM, SMARCA2, SMARCB1, SNU13, SRI, SRP72, SSR1, STX8, SUMF2, SYPL1, TAGLN2, TAPBP, TARS2, TCEA1, TFAM, THOC7, TIMM21, TJP3, TM9SF2, TMA16, TMED10, TMEM14C, TMEM259, TMPO, TMUB1, TOMM22, TRA2B, TRIP6, TRMT61A, TSPAN13, TSPYL1, TSSC4, TTN, U2SURP, UAP1, UBA5, UBAC2, UCHL5, UQCRQ, UTP11, VDAC3, VTA1, WARS2, WDR18, YTHDC1, ZMYM2

Column: oncotarget-07-44096-s002.xlsx-Sheet10-Unnamed_6
Caption: change > 0.379 were classified as upregulated and < −0.515 were classified as downregulated (**Supplementary File 1**)
Genes (225): ABHD11, ACOT13, ACOT2, ACOX1, ACSF2, AKR1A1, ALDH4A1, ARF5, ARL8B, ARMC10, ATP1B1, ATP5MG, ATP5PD, AZGP1, BAIAP2L1, BANF1, BCKDHA, BPHL, C1QBP, C6orf132, CAMK2G, CARMIL1, CBX5, CDKN2AIP, CHMP6, CHORDC1, CIAPIN1, CLCC1, CLPB, CLPP, CLPTM1L, CNOT10, COG5, CORO1A, CORO1B, CORO7, COX5B, COX8A, COXFA4, CPVL, CSTB, CTSH, CTSZ, CYC1, CYP27A1, DDRGK1, DDX51, DHCR24, DHCR7, DHRS1, DHTKD1, DICER1, DNAJC13, DNAJC5, DYNLL1, ECI1, EPHX1, ERMP1, EXOC5, EXOSC8, FASN, FDPS, FDXR, FKBP1A, GATD3, GGH, GLB1, GLCE, GLG1, GLUD1, GLYR1, GM2A, GNA13, GNB1, GNE, GNG5, GOLGA5, GOT2, H2AC7, HMGN1, HPCAL1, HSD17B7, HSPB1, IDH1, IDH2, IDH3G, IMMT, IMP4, INPP4B, IPO7, ISOC1, IWS1, KLF4, KNTC1, KPNA3, KYNU, LACTB, LANCL2, LONP2, LPCAT3, LRATD2, LSM14A, LSM7, LSR, LXN, LYAR, MACROD1, MARK2, MEAK7, MFN1, MIA2, MMGT1, MOB4, MORC2, MRPS16, MRPS34, MT-ND3, MTHFS, NAPG, NARS2, NBAS, NDUFA12, NDUFA6, NDUFAF2, NDUFB4, NDUFB8, NDUFS6, NHERF1, NIPSNAP2, NME3, NUDT1, NUDT5, ODR4, OXSR1, PAF1, PAK1IP1, PARL, PCK2, PCM1, PDIA6, PEX14, PHF5A, PHGDH, PIN4, PIP4P1, PKP3, PLP2, PNISR, POGZ, POR, PPCS, PSMD10, PSMG2, PSPH, PTGES, PTGFRN, PYM1, RAB3D, RAB5IF, RAC2, REEP6, RFC3, RPRD1B, RPS13, RPS27, RPS5, RRAS, RTN3, S100A10, S100A11, S100A13, S100A16, SCAF4, SDHAF2, SDHD, SEL1L, SEPTIN11, SET, SF3B5, SGPP1, SLC11A2, SLC2A1, SLC44A2, SLC9A7, SLMAP, SMARCD2, SMIM12, SMIM20, SNIP1, SPECC1L, SPG7, SRP54, SRRM1, SRSF9, ST3GAL1, STRBP, STX7, STXBP2, SUMF2, SYPL1, TEAD3, TIMM10, TIPRL, TMEM205, TMEM65, TMX2, TOMM5, TP53BP1, TRADD, TRIM4, TSPAN6, TXNIP, U2SURP, UFL1, UGDH, USP14, UTP6, VAPB, VDAC3, VPS45, YWHAG, ZC3HC1, ZFC3H1, ZFHX3, ZFP91

Column: oncotarget-07-44096-s002.xlsx-Sheet10-Unnamed_7
Caption: change > 0.379 were classified as upregulated and < −0.515 were classified as downregulated (**Supplementary File 1**)
Genes (331): A1CF, ABCD1, ACBD3, ACTB, ACTR1A, ADD1, ADD3, AGK, ALCAM, ALYREF, ANXA6, AP3B1, APOO, APOOL, AQR, ARHGAP1, ARID1A, ARL8B, ARMCX3, B2M, BCAP29, BET1, BRD2, BSG, BYSL, C1QBP, CAAP1, CALU, CAST, CAVIN2, CCNT1, CD151, CD46, CDCP1, CDK5RAP2, CDK9, CDKN2A, CDKN2AIP, CHCHD6, CHD1, CHID1, CIRBP, CKAP4, CLPTM1L, CLTA, CMSS1, CNP, CNPY3, COPG2, COQ6, COX5A, COX5B, COX8A, CPD, CPSF4, CRNKL1, CTBP1, CTCF, CTSA, CYB5B, DAZAP1, DDAH1, DDX51, DEK, DHRS7, DHX37, DICER1, DKC1, DPYSL3, DSC2, DUT, ECI1, EHD2, ELOC, EMD, ERGIC1, ERH, ERLEC1, ERMP1, EXOC8, EXOSC2, EXOSC6, FADS2, FAM120A, FAR1, FDX1, FMR1, FNDC3A, FNDC3B, FTH1, FTSJ3, FUT8, GALK1, GAR1, GBE1, GLB1, GNAI2, GOLGA1, GOLGA4, GPAA1, GPATCH11, GPRC5A, GSTO1, H1-1, H1-10, H2AC21, H2AC7, H2AZ2, H2BC18, H4C1, HDAC1, HK1, HK2, HMG20A, HMGB2, HMGN3, HNRNPA1, HNRNPD, HNRNPF, HNRNPH1, HNRNPL, IFI16, IKBIP, IMP4, IMPDH1, INPP5K, IRF2BP2, ITGA3, ITGA5, KDELR2, KHDRBS1, KHSRP, KIFBP, LAGE3, LAMA5, LAMTOR1, LAS1L, LBR, LDHA, LEMD3, LIMCH1, LMO7, LRRC8A, LRRFIP1, LUC7L, LYAR, MAN2A1, MATR3, MED14, MELTF, METTL14, MLLT1, MMP14, MRPL44, MRPS24, MTCH1, MTIF2, MYL6B, MYO1C, NAA38, NAMPT, NAP1L1, NAT10, NCOA5, NCOR2, NDUFB4, NDUFS1, NDUFS7, NECAP2, NENF, NFKB1, NLE1, NME3, NNT, NOL11, NOP58, NOVA2, NPC1, NR2F2, NRM, NT5E, NUCB1, OAS1, OCIAD1, OGFR, ORC3, P3H1, PAFAH1B1, PAK1IP1, PAK4, PCM1, PDLIM2, PDXDC1, PFDN1, PHF14, PHF6, PI3, PIGO, PIGT, PLAA, PLIN2, PLIN3, PLXNB2, PNO1, POLA1, PPA2, PPIE, PPP1R12A, PPP2R2A, PPP6C, PRDX3, PRKCA, PSMB1, PSPH, PTPN2, PWP2, PXDN, PYGO2, QSOX2, RAB34, RAB5C, RAI14, RALA, RBM12, RBM19, RBMX, RCL1, REEP3, RFC3, RMDN3, RNF149, RPAIN, RPL11, RPL37A, RPL7L1, RPLP2, RPS27, RRAS, RRP36, RTN3, RTN4, RXRB, S100A14, S100A4, S100A6, SCAF8, SDAD1, SDC4, SDF2, SDHAF2, SDHD, SEC23A, SEL1L, SENP1, SERPINB6, SET, SF3B5, SFXN1, SGPL1, SIN3A, SKIC8, SKP1, SLC16A1, SLC16A3, SLC25A22, SLC29A1, SLC2A1, SLC39A11, SLC6A14, SLC75A1, SLIT1, SMARCA2, SMPDL3B, SNRNP70, SNRPD3, SP3, SPECC1, SPECC1L, SPTAN1, SPTBN1, SRM, SRSF6, SRSF7, SSR1, SSR4, SSRP1, STOM, STX10, STX3, SUGP2, SUMO1, TACC2, TFAM, TGM2, THOC7, TIMM10, TIMP1, TLN1, TM9SF2, TMA16, TMED10, TMEM14C, TMEM259, TMPO, TPM1, TPM4, TRAM1, TRMT61A, TTN, U2AF2, U2SURP, UBA5, UBE2Z, UBR5, UQCRH, UTP6, VDAC3, VMP1, VTI1B, WAPL, WDR3, WDR33, WIZ, YIPF3, YTHDC1, ZCCHC8, ZMYM2, ZMYM3, ZNF185, ZNF460, ZNF579
